Paper: PMC3087600
Gene lists read by software from the paper's tables and supplementary files (Rummagene). Names were converted to human gene symbols, whatever the organism studied; row order is not kept.

Column: v1.xml-Table_2-Unnamed_0
Genes (27): STAT3, ZNF365, LYRM4, ATG16L1, PTPN22, CCR6, JAK2, TNFSF15, IL23R, SLC22A23, PTPN2, EMSY, PUS10, CDKAL1, IL12B, MST1, GCKR, ORMDL3, KIF21B, PTGER4, NKX2-3, ATG5, IRGM, IL18RAP, ICOSLG, ITLN1, IKZF1
